Gene lists read by software from the paper's tables and supplementary files (Rummagene). Names were converted to human gene symbols, whatever the organism studied; row order is not kept.

Genes (2182): AAAS, AADAC, AAGAB, AAMDC, AASDH, ABCA1, ABCB1, ABCB4, ABCB8, ABCC3, ABCF3, ABCG1, ABHD10, ABHD14A, ABHD14B, ABHD2, ABHD4, ACAD10, ACADM, ACADS, ACADVL, ACAT1, ACCS, ACKR5, ACO1, ACOT1, ACOT2, ACOT8, ACP1, ACP2, ACSF2, ACSF3, ACSS2, ACSS3, ACTMAP, ACTR10, ACTR1B, ACTR3, ACTR3C, ACVR2B, ADAMTSL2, ADCK1, ADCK5, ADGRV1, ADIPOR2, ADPRS, AGA, AGFG2, AGRP, AGTR1, AHSA1, AK3, AKAP7, AKIP1, AKIRIN2, AKR1B1, AKR7A2, AKT1, AKT1S1, ALAD, ALAS1, ALDH2, ALDH3A2, ALDH3B1, ALDH9A1, ALG1, ALG11, ALG14, ALG2, ALG3, ALG5, ALG8, ALKAL2, AMBRA1, AMDHD1, AMDHD2, AMFR, AMHR2, AMIGO3, AMPD3, ANAPC13, ANAPC16, ANGEL1, ANKDD1A, ANKFY1, ANKLE2, ANKRD42, ANKRD52, ANO4, ANO8, ANXA7, AOX1, AP1B1, AP1G1, AP1M1, AP2A1, AP2M1, AP2S1, AP3M1, AP3S2, AP5S1, AP5Z1, APBB3, APEH, APEX1, APH1A, APIP, APOBEC3C, APOBEC3F, APOC1, APOE, APP, APRT, APTX, AQP11, ARAP1, ARF4, ARFGAP3, ARFGEF2, ARHGAP18, ARHGEF19, ARHGEF28, ARHGEF3, ARHGEF40, ARL1, ARL14EP, ARL15, ARL6IP5, ARMC9, ARMH4, ARRDC3, ARSG, AS3MT, ASAH2B, ASAP3, ASB13, ASB4, ASB6, ASCC1, ASCC2, ASPH, ASTN1, ATF1, ATF7IP2, ATG5, ATOX1, ATP5F1C, ATP5MG, ATP6V0B, ATP6V0D1, ATP6V0E1, ATP6V1D, ATP6V1G1, ATPAF1, ATPAF2, ATR, ATRAID, ATRN, ATXN10, AUH, AVPR1A, B3GNT7, B4GALT5, B4GALT6, B4GALT7, B9D2, BABAM2, BAHD1, BAIAP2L1, BAK1, BAMBI, BBLN, BBS2, BBS4, BBX, BCAT2, BCDIN3D, BCKDHA, BCKDK, BCL2L10, BCL2L13, BCO2, BCS1L, BDH2, BET1, BIN3, BIRC2, BLOC1S4, BLOC1S5, BLTP2, BMP1, BMPR2, BNIP1, BOLA1, BORCS7, BPHL, BPNT1, BPNT2, BRAT1, BRI3, BRINP2, BRMS1L, BRPF3, BSDC1, BSG, BST2, BTBD19, BTD, BTF3L4, BTN2A2, BTN3A2, BTN3A3, BUB3, BYSL, C14orf119, C17orf75, C19orf53, C1QBP, C1QTNF6, C1RL, C1orf53, C2CD2, C2orf69, C2orf76, C3, C4A, C4B, C5orf15, C6orf120, C6orf89, C7, C8orf33, C8orf76, C8orf82, CAAP1, CACHD1, CACNA1D, CAMK1, CAPN2, CARD6, CARHSP1, CARS2, CASD1, CASP9, CAT, CBLN4, CBX3, CBY1, CCDC12, CCDC122, CCDC134, CCDC159, CCDC170, CCDC194, CCDC25, CCDC28A, CCDC47, CCDC51, CCDC69, CCDC71, CCDC74A, CCDC77, CCDC8, CCDC90B, CCDC93, CCN3, CCNC, CCND2, CCND3, CCNDBP1, CCNE1, CCNJ, CCS, CCT3, CCT7, CCT8, CCZ1, CCZ1B, CD14, CD276, CD2BP2, CD46, CD55, CD63, CDADC1, CDC40, CDC42EP1, CDH12, CDH2, CDK20, CDK4, CDK6, CDK7, CDKN1C, CDKN2A, CDPF1, CEACAM16, CEBPB, CEBPZ, CEBPZOS, CELA1, CERS2, CERT1, CFAP68, CFI, CHAC2, CHAD, CHCHD1, CHCHD2, CHCHD5, CHD4, CHGA, CHGB, CHID1, CHMP2A, CHMP7, CHP1, CHPF2, CHRNA3, CHST11, CHST4, CHST6, CIAO1, CIAO2A, CIAPIN1, CIB1, CIB4, CIDEB, CILK1, CIMIP2B, CISD2, CKAP5, CLCN7, CLDN12, CLK2, CLN3, CLN6, CLNS1A, CLPP, CLPTM1, CLPX, CLRN1, CLTC, CLU, CLUH, CLYBL, CMAS, CMC1, CMTM8, CMTR2, CNIH1, CNN3, CNNM2, CNPPD1, CNPY2, CNPY4, CNST, CNTN6, COA4, COASY, COBLL1, COG2, COG3, COG4, COG8, COL4A3, COL4A4, COLEC11, COMMD1, COMMD10, COMMD4, COMMD5, COMMD6, COMMD9, COMT, COPB2, COPE, COPG1, COPG2, COPS4, COPZ1, COQ10B, COQ2, COQ4, COQ5, COQ6, COQ8A, COQ8B, COX15, COX16, COX17, COX18, COX19, COX7A2L, CPEB4, CPLANE2, CPSF2, CPT2, CRADD, CREB3, CREBL2, CREG1, CREM, CRIPTO, CRLS1, CSDC2, CSKMT, CST2, CSTF2T, CTBS, CTNNAL1, CTNS, CTR9, CTSA, CTSD, CTSO, CTTN, CUL7, CUTA, CYB561, CYB561A3, CYB561D2, CYB5B, CYB5D2, CYB5R5, CYC1, CYP11A1, CYP11B1, CYP11B2, CYP17A1, CYP20A1, CYP21A2, CYP27A1, CYP2W1, CYP4V2, CYP51A1, CYREN, CYSLTR2, CYYR1, DAB2, DAD1, DAGLB, DAP, DAP3, DARS2, DAXX, DBH, DBP, DBT, DCAF10, DCAF11, DCAF12, DCAKD, DCP1B, DCPH1, DCTD, DCTN4, DDB1, DDB2, DDO, DDOST, DDR2, DDRGK1, DDX24, DDX28, DDX5, DECR1, DECR2, DELE1, DENND2B, DENND4A, DEPDC5, DEPTOR, DERL1, DERL2, DET1, DEXI, DGAT1, DHCR24, DHCR7, DHRS4, DHRS4L2, DHRS7B, DHX32, DHX40, DHX58, DLD, DLG5, DLK1, DLST, DMAP1, DNAAF2, DNAH11, DNAI3, DNAJA1, DNAJA3, DNAJB12, DNAJB4, DNAJB9, DNAJC11, DNAJC12, DNAJC15, DNAJC19, DNAJC25, DNAJC30, DNASE1L3, DNER, DNMT3A, DNPH1, DOLK, DOLPP1, DPAGT1, DPH5, DPM1, DPM3, DPP10, DPP3, DPP7, DPY19L4, DPY30, DRGX, DSN1, DTD2, DUSP16, DUSP23, DXO, DYNC2I2, DYNLT4, EAPP, EARS2, EBAG9, EBPL, ECE1, ECH1, ECI2, EDEM2, EEF1E1, EFL1, EFNA4, EFTUD2, EID2, EIF2AK1, EIF2B2, EIF2B3, EIF3I, EIF3M, EIF4A3, EIF4EBP3, ELAC1, ELAC2, ELMOD2, ELOVL5, ELP1, ELP6, EMB, EMC10, EMC6, EMC7, EMC9, EMID1, EML2, EML6, ENOSF1, ENPP3, EPB41L1, EPDR1, EPHB4, EPHX1, EPHX2, EPSTI1, ERAL1, ERCC2, ERCC4, ERG28, ERGIC1, ERGIC3, ERI2, ERLEC1, ERMAP, ERMP1, ERN1, ERP29, ERV3-1, ERVFRD-1, ESR2, ETAA1, ETFA, ETFB, ETFBKMT, ETFDH, ETV5, EVI5, EVX1, EWSR1, EXOC6, EXOSC3, EXOSC5, EXOSC6, EXOSC7, EXTL2, EXTL3, EZR, FADD, FADS1, FADS2, FADS6, FAF2, FAH, FAHD1, FAM114A1, FAM117B, FAM120A, FAM13B, FAM151B, FAM162A, FAM167B, FAM174C, FAM222A, FAM43B, FANCF, FANCL, FARS2, FAS, FASTKD3, FASTKD5, FBH1, FBXL4, FBXL7, FBXL8, FBXO21, FBXO22, FBXO33, FBXO36, FBXO4, FBXO6, FBXO8, FBXO9, FBXW2, FBXW9, FCN2, FDFT1, FDPS, FDX1, FDXACB1, FDXR, FECH, FERMT1, FGF11, FGF12, FGFRL1, FGGY, FH, FHIT, FIBCD1, FICD, FLOT1, FLVCR2, FLYWCH2, FN3K, FNDC10, FNDC4, FOCAD, FOSL2, FPGS, FPR3, FRMD5, FRRS1, FSTL3, FTCDNL1, FTO, FUCA1, FUCA2, FXN, G6PC3, GABARAP, GADD45GIP1, GALK2, GALM, GALNS, GALNT2, GALT, GAREM1, GASK1B, GATA6, GATB, GATD1, GBA1, GBE1, GBGT1, GBP2, GCLM, GDI2, GDPGP1, GET3, GET4, GFM2, GGA2, GGACT, GHDC, GHITM, GINS3, GIPC2, GJA1, GLB1, GLMP, GLOD4, GLRX3, GLRX5, GLS, GML, GMPPB, GMPR2, GNPDA1, GNPTG, GNS, GOLGA1, GOLGB1, GOLM1, GOLM2, GOLPH3L, GON7, GORAB, GORASP2, GPAA1, GPAT4, GPATCH3, GPC1, GPI, GPN2, GPR108, GPRC6A, GPX1, GRAMD1B, GRAMD4, GRB14, GRHPR, GRPEL1, GRSF1, GRTP1, GSPT1, GSR, GSS, GSTA1, GSTA3, GSTA4, GSTA5, GSTK1, GSTM1, GSTO1, GSTT2, GSTT2B, GSTZ1, GTF2B, GTF2E1, GTF2E2, GTF2H5, GTF3C6, GTPBP3, GTPBP4, GZF1, H2AC25, H4C11, H6PD, HACD3, HACL2, HAGH, HDAC3, HDAC7, HDDC3, HDHD2, HDHD3, HDHD5, HEATR3, HEATR5A, HEATR6, HEBP1, HELQ, HERC4, HERPUD1, HEXA, HEXIM1, HFE, HGF, HGH1, HHAT, HIBADH, HIBCH, HIF1A, HIGD2A, HINT2, HLA-DMA, HLTF, HM13, HMBOX1, HMBS, HMGCL, HMGCR, HMGN3, HNRNPA0, HNRNPAB, HOGA1, HOXA5, HOXA6, HOXA7, HOXB2, HOXB7, HOXD3, HOXD4, HOXD8, HPS1, HPS3, HS1BP3, HS2ST1, HS6ST1, HSBP1L1, HSCB, HSD17B11, HSD17B12, HSD17B14, HSD17B4, HSD17B7, HSD17B8, HSD3B2, HSD3B7, HSDL2, HSP90AB1, HSPA4, HSPA9, HSPD1, HSPE1, HTATIP2, HTR2B, HUS1, HYKK, IAH1, IARS2, IBA57, IBTK, IDH1, IDI1, IFI27L1, IFI27L2, IFI35, IFIT1, IFITM10, IFT74, IGDCC4, IGSF5, IKZF4, IL17RC, IMMT, IMP3, IMPACT, INAFM1, ING2, INHA, INO80E, INPP1, INTS13, INTS14, INTS9, IQGAP2, IREB2, IRF2, ISCA2, ISCU, ITFG1, ITGA2, ITGA9, ITPA, ITPR2, IVD, JADE2, JAGN1, JAZF1, JKAMP, JMJD4, JMJD8, KAT2A, KBTBD4, KCNA4, KCNG3, KCNJ5, KCNK2, KCNK3, KCNN2, KCNQ1, KCTD14, KCTD21, KCTD3, KDELR1, KDM4A, KIAA0319L, KIAA1958, KICS2, KIF16B, KIF17, KLHDC10, KLHDC8B, KLHL7, KLK15, KREMEN1, KTI12, KY, KYAT3, L3MBTL3, L3MBTL4, LACTB, LACTB2, LAMB2, LAMC3, LAMTOR1, LAMTOR2, LAPTM4A, LARP4, LARS2, LBHD1, LCMT2, LDAH, LDLR, LEF1, LEPROT, LEPROTL1, LETMD1, LGALS3BP, LHFPL2, LIAS, LIG4, LILRB5, LIMS1, LLPH, LMBR1, LMBRD1, LNX2, LONP1, LONRF2, LPCAT3, LPGAT1, LRBA, LRMDA, LRRC38, LRRC42, LRRC58, LRRC59, LRRC61, LRRC75A, LRRC8B, LRRC8C, LRRC8D, LRRC8E, LRRN3, LSM1, LSM4, LSP1, LSS, LTA4H, LUZP2, LXN, LY6E, LYPLAL1, LYRM2, LYRM9, LYSET, LYVE1, M6PR, MACO1, MAEA, MAIP1, MALSU1, MAMSTR, MAN2A1, MAN2C1, MANBA, MAP3K13, MAP3K5, MAPK13, MAPK7, MAPKAP1, MAPKAPK5, MARCHF5, MARCHF8, MARK3, MARS2, MATCAP2, MBNL2, MBOAT4, MBOAT7, MC2R, MCAT, MCCC1, MCCC2, MCEE, MCFD2, MCOLN1, MCOLN3, MCRIP2, MDFIC, MDH2, MDP1, ME1, ME3, MED11, MED15, MED18, MED19, MED20, MED21, MED25, MED31, MED7, MEIS1, MEN1, MEPCE, MERTK, MEST, METAP2, METTL1, METTL13, METTL15, METTL17, METTL2A, METTL9, MFAP1, MFSD1, MFSD6, MGARP, MGAT2, MGAT4B, MGME1, MGST1, MGST2, MIA2, MICALL2, MICU1, MICU2, MIEF2, MIMS2, MINAR1, MINPP1, MIPEP, MISO1, MIX23, MKS1, MLEC, MLXIPL, MMAA, MMAB, MMACHC, MMUT, MOB4, MOCOS, MOCS2, MOSPD3, MOV10, MOXD1, MPDU1, MPG, MPI, MPLKIP, MPND, MPV17, MPV17L2, MRAP, MRM3, MRPL13, MRPL16, MRPL17, MRPL19, MRPL2, MRPL22, MRPL23, MRPL24, MRPL27, MRPL30, MRPL32, MRPL33, MRPL34, MRPL36, MRPL37, MRPL38, MRPL39, MRPL4, MRPL40, MRPL42, MRPL43, MRPL44, MRPL46, MRPL47, MRPL49, MRPL50, MRPL54, MRPL55, MRPL57, MRPL58, MRPS10, MRPS11, MRPS12, MRPS16, MRPS18B, MRPS18C, MRPS2, MRPS22, MRPS23, MRPS24, MRPS26, MRPS27, MRPS28, MRPS33, MRPS34, MRPS35, MRPS7, MRPS9, MSH6, MSI2, MSMO1, MTA3, MTCH2, MTFR1, MTFR1L, MTG1, MTG2, MTMR6, MTRES1, MTRF1, MTSS1, MTX2, MTX3, MVB12A, MVK, MVP, MYL12B, MYO7A, NAA35, NAA38, NAA40, NAA60, NAALAD2, NABP2, NADK, NAGLU, NAIF1, NANP, NAPA, NARS2, NAT9, NAXD, NAXE, NBPF1, NCEH1, NCKAP5L, NCLN, NCOA7, NDN, NDUFA11, NDUFA2, NDUFA7, NDUFAF1, NDUFAF3, NDUFAF7, NDUFB4, NDUFB5, NDUFC1, NDUFC2, NDUFS1, NDUFS2, NDUFS8, NDUFV2, NECAB3, NECTIN2, NEDD8, NEIL1, NEIL2, NEK7, NEU1, NEU3, NFAT5, NFS1, NHERF1, NHLRC4, NHSL3, NIF3L1, NINJ1, NIPA2, NIPSNAP1, NIPSNAP3A, NIPSNAP3B, NIT1, NKAIN1, NKAIN3, NLK, NME1, NME3, NME4, NMNAT1, NMRAL1, NMT1, NOB1, NOL10, NOL3, NOP10, NOX3, NPC1, NPEPPS, NPM3, NPRL3, NPY1R, NPY5R, NQO2, NR0B2, NR1H4, NR2F1, NR5A1, NRCAM, NSFL1C, NSMCE1, NSMCE2, NT5DC1, NT5DC2, NTMT1, NUBP1, NUBP2, NUBPL, NUDC, NUDT12, NUDT13, NUDT16L1, NUDT19, NUDT2, NUDT22, NUDT4, NUDT6, NUDT7, NUDT9, NUP37, NUP62, NUPR1, NXNL1, NXPH1, OAF, OAT, OAZ1, OBSL1, OCEL1, ODR4, OGFOD1, OGFOD2, OGFOD3, OMA1, OPA3, OR7C1, ORAI3, ORC3, ORMDL2, OSBP, OSBP2, OSGEPL1, OSGIN1, OST4, OSTM1, OXA1L, OXLD1, OXR1, OXSM, P3H2, P3H4, P4HB, PABIR1, PABPN1L, PACSIN2, PAIP2, PALMD, PAM16, PANK3, PAPSS2, PAQR5, PAQR7, PARK7, PARN, PARP10, PARP11, PARP16, PARP3, PARP4, PARP9, PARS2, PBX3, PBXIP1, PCBD1, PCBP1, PCBP2, PCCA, PCCB, PCED1B, PCGF5, PCNX1, PDCD6, PDE12, PDE6A, PDE8A, PDF, PDGFC, PDGFD, PDHB, PDIA5, PDK2, PDP1, PDSS2, PEBP1, PEG10, PEG3, PELO, PEPD, PET100, PET117, PEX10, PEX11G, PEX12, PEX2, PEX3, PEX39, PEX7, PGAM1, PGAM5, PGGT1B, PGLS, PGM3, PGPEP1, PHACTR2, PHB1, PHB2, PHETA1, PHF10, PHF11, PHF23, PHKB, PHLPP1, PHOX2A, PHOX2B, PHYH, PI4K2A, PIERCE1, PIGF, PIGH, PIGM, PIGO, PIGP, PIGQ, PIGV, PIK3R2, PINK1, PITPNM2, PITRM1, PKM, PLA2G4A, PLA2G4C, PLAA, PLAGL1, PLBD2, PLCD3, PLD1, PLEK2, PLEKHA5, PLEKHB2, PLEKHM3, PLIN3, PLPP6, PLTP, PLXNB2, PMM1, PMPCA, PMPCB, PNKP, PNMT, PNPLA8, PNPO, POLDIP2, POLE3, POLE4, POLR1C, POLR1D, POLR1H, POLR2A, POLR2G, POLR2H, POLR2J, POLR2L, POLR3B, PON2, POP4, POP5, POR, PPA1, PPA2, PPCDC, PPCS, PPIF, PPIL1, PPM1E, PPOX, PPP1CA, PPP1R10, PPP1R35, PPP1R37, PPP1R3G, PPP2R1A, PPP2R2D, PPP4C, PRCP, PRDX2, PRDX3, PRDX5, PRKACA, PRKAG1, PRKCA, PRKCD, PRKD3, PRLR, PRMT6, PRORP, PROX1, PRR13, PRSS36, PRTFDC1, PSAP, PSAT1, PSD4, PSEN2, PSKH1, PSMA2, PSMA3, PSMA4, PSMA5, PSMA6, PSMB4, PSMB5, PSMB7, PSMB8, PSMC2, PSMC4, PSMD12, PSMD14, PSMD2, PSMD5, PSMD6, PSMD9, PSME1, PSME2, PSPH, PTCD2, PTCD3, PTGES2, PTGFRN, PTGR1, PTGR2, PTH1R, PTOV1, PTPA, PTPMT1, PTPN20, PTPRE, PTPRH, PTRH2, PTRHD1, PTS, PTX4, PUSL1, PVR, PWWP2B, PXMP4, PYCR2, PYGO2, PYM1, PYROXD2, QNG1, QPCT, QPRT, RAB11A, RAB13, RAB18, RAB1A, RAB20, RAB22A, RAB27A, RAB29, RAB30, RAB31, RAB34, RAB38, RAB4B, RAB5C, RABEP2, RABGEF1, RABGGTB, RABL3, RAD1, RAET1G, RAG1, RALA, RANBP10, RANBP17, RANBP6, RARRES2, RARS2, RASAL1, RBBP5, RBBP9, RBCK1, RBFA, RBKS, RBM4, RBM43, RBM47, RBP1, RCBTB1, RCCD1, RDH11, RDX, REEP6, REPIN1, RER1, RERG, RET, RETSAT, REXO1, RFC1, RFC3, RFT1, RFX5, RFX6, RFX7, RGP1, RHBDD2, RHBDD3, RHOBTB1, RHOT1, RIMS2, RITA1, RMDN2, RMI1, RMND1, RNASEK, RNF139, RNF14, RNF144A, RNF145, RNF150, RNF181, RNF187, RNF213, RNF40, RNF43, RNF5, RNF7, RNLS, RNPEP, ROMO1, RORA, RPA3, RPE, RPH3AL, RPL26L1, RPL36, RPL7L1, RPN2, RPP25, RPP40, RPRM, RPS19BP1, RPS26, RPS27L, RREB1, RRM1, RRM2B, RRP36, RSAD1, RSF1, RSPH3, RTCA, RTF1, RTN4IP1, RUFY1, RUNDC3B, RWDD2A, RWDD2B, RWDD4, RXFP3, RXYLT1, SAMM50, SAR1B, SARAF, SARM1, SARS2, SAT2, SCAMP3, SCAND1, SCAP, SCARB1, SCCPDH, SCD5, SCFD2, SCO1, SCPEP1, SCYL1, SDC3, SDF2, SDHAF2, SDHAF3, SDHAF4, SDHC, SDR39U1, SDSL, SEC11A, SEC14L1, SEC23B, SEC24A, SEC24C, SEC61A1, SEC61B, SEC63, SELENOF, SELENOH, SELENOS, SELENOT, SEM1, SEMA6A, SEPHS1, SERAC1, SERF2, SERINC5, SERP1, SERPINA5, SERPINB6, SETDB2, SF3B5, SFXN4, SGCE, SGK1, SGMS1, SGPP1, SGSH, SH2D4A, SH3BP5, SH3PXD2B, SH3YL1, SHC3, SHH, SHLD1, SHLD2, SHPK, SHQ1, SIAH2, SIGLEC1, SIGLEC11, SIGMAR1, SIL1, SIMC1, SIRT1, SIRT4, SKAP2, SKIC2, SKIC8, SLC14A2, SLC16A9, SLC18A1, SLC1A4, SLC23A2, SLC25A13, SLC25A17, SLC25A19, SLC25A20, SLC25A3, SLC25A38, SLC25A39, SLC26A1, SLC26A11, SLC27A2, SLC27A6, SLC29A1, SLC2A8, SLC30A1, SLC30A6, SLC30A7, SLC31A1, SLC33A1, SLC33A2, SLC35A1, SLC35A4, SLC35B2, SLC35E3, SLC35F5, SLC35F6, SLC35G2, SLC35H1, SLC37A2, SLC38A10, SLC38A12, SLC38A6, SLC38A7, SLC39A1, SLC39A7, SLC39A9, SLC40A1, SLC41A3, SLC46A1, SLC46A3, SLC47A1, SLC50A1, SLC61A1, SLC66A1, SLC66A3, SLC6A2, SLC6A6, SLC6A9, SLC71A2, SLC8B1, SLC9A8, SLCO2B1, SLFN12, SMARCA5, SMARCAL1, SMCO4, SMG5, SMG8, SMIM12, SMIM14, SMIM19, SMIM20, SMIM26, SMIM30, SMIM7, SMPD1, SMUG1, SMYD3, SNAP47, SNAPIN, SNCG, SNF8, SNRPG, SNTB1, SNX14, SNX17, SNX21, SNX3, SNX4, SNX5, SOAT1, SOD1, SORBS2, SP140L, SPART, SPATA20, SPATC1L, SPCS1, SPCS2, SPG21, SPINK13, SPNS3, SPPL2A, SPR, SPRYD4, SPSB2, SPTSSA, SQSTM1, SRA1, SRC, SREBF1, SREBF2, SRP19, SRP54, SRP9, SRPRA, SRPRB, SRR, SRSF6, SRSF9, SRXN1, SS18, SSBP1, SSR2, SSTR5, ST13, ST3GAL4, ST3GAL5, ST7, ST8SIA5, STAB1, STAM, STAMBPL1, STAR, STARD10, STARD3, STAT5A, STAT5B, STEAP4, STIP1, STK16, STK3, STK32A, STMP1, STN1, STOML2, STRADB, STUB1, STX18, STYXL1, SUGCT, SULT1A1, SULT1E1, SULT2A1, SUMF1, SUMF2, SUMO1, SUOX, SUPT3H, SUPT4H1, SURF1, SURF4, SUSD1, SVOPL, SWSAP1, SYBU, SYS1, SYVN1, TACO1, TADA2B, TADA3, TAF10, TAF6L, TAFA3, TAFA4, TANGO2, TAOK2, TAPBP, TAPT1, TARS2, TAS2R10, TAX1BP1, TBC1D14, TBC1D15, TBC1D19, TBC1D20, TBC1D22B, TBC1D23, TBC1D4, TBC1D9B, TBCA, TBCK, TBK1, TBX3, TCAF1, TCEA3, TCF25, TCIRG1, TCTA, TCTN3, TDG, TECR, TEN1, TENM3, TESC, TEX261, TEX264, TFB1M, TFB2M, TFG, TH, THEM4, THEM6, THG1L, THNSL1, THNSL2, THTPA, TIGAR, TIGD6, TIMM10B, TIMM13, TIMM17A, TIMM8B, TINF2, TK2, TKFC, TLCD2, TLCD5, TLR3, TLX2, TM2D2, TM7SF2, TM7SF3, TM9SF1, TMBIM4, TMBIM6, TMCO1, TMCO4, TMCO6, TMED1, TMED5, TMED9, TMEM102, TMEM106B, TMEM108, TMEM115, TMEM127, TMEM135, TMEM138, TMEM147, TMEM14A, TMEM14B, TMEM14C, TMEM150C, TMEM161A, TMEM165, TMEM167A, TMEM167B, TMEM179B, TMEM18, TMEM184C, TMEM186, TMEM192, TMEM200A, TMEM200C, TMEM205, TMEM208, TMEM209, TMEM217, TMEM218, TMEM219, TMEM220, TMEM221, TMEM223, TMEM229B, TMEM230, TMEM245, TMEM256, TMEM258, TMEM33, TMEM41A, TMEM50A, TMEM51, TMEM52, TMEM59, TMEM60, TMEM64, TMEM68, TMEM69, TMEM9, TMEM94, TMEM97, TMIGD3, TMT1A, TMX1, TMX2, TNFRSF10B, TNFRSF14, TNFRSF1A, TNXB, TOB1, TOMM34, TOMM40, TOP1MT, TOR1A, TOR1AIP2, TPCN1, TPD52L1, TPP1, TRADD, TRAPPC1, TRAPPC11, TRAPPC2B, TRAPPC2L, TRAPPC3, TRAPPC4, TRERF1, TRIB2, TRIM16, TRIM24, TRIM34, TRIM4, TRIM5, TRIM6, TRIM61, TRIQK, TRMT10C, TRMT112, TRMT2A, TRMT61B, TRPC4AP, TRPV2, TRUB1, TRUB2, TSEN34, TSFM, TSG101, TSHZ2, TSNAX, TSPAN12, TSPAN17, TSPAN18, TSPAN31, TSPYL1, TST, TSTD1, TTC27, TTC39C, TTC7A, TTC8, TTI1, TTI2, TTLL12, TUBGCP2, TUFM, TUSC3, TVP23B, TWNK, TXLNA, TXN2, TXNDC12, TXNDC17, TXNRD1, TXNRD2, TYW1, TYW5, U2AF1L4, UBA5, UBAP1, UBAP2, UBB, UBE2D3, UBE2H, UBE2L6, UBE2Z, UBE4B, UBL5, UBXN4, UBXN6, UCHL3, UFL1, UFSP1, UGCG, UHMK1, UMAD1, UMPS, UNC119B, UNC50, UNC5C, UNG, UNKL, UQCC3, UQCC4, UQCC5, UQCR10, URGCP, URI1, URM1, UROD, USB1, USP19, USP30, USP35, USP40, USP48, USP5, UTP3, VAC14, VAMP5, VANGL1, VAPA, VASH1, VAT1, VAV2, VCAM1, VCP, VEPH1, VEZT, VMA12, VPREB3, VPS11, VPS18, VPS26C, VPS33A, VPS35L, VPS39, VPS45, VPS52, VSIG10, VSTM4, VWA5A, VWA5B2, VWA8, WARS2, WASHC5, WBP1L, WBP2, WDFY2, WDR12, WDR18, WDR20, WDR25, WDR31, WDR37, WDR5B, WDR6, WDR73, WDR77, WDR83OS, WDSUB1, WHR1, WHRN, WNT11, XKR9, XPNPEP3, XRCC6, XRN2, YARS1, YARS2, YIPF1, YIPF3, YME1L1, YTHDF2, ZBTB21, ZBTB22, ZBTB40, ZC3H7B, ZC3HAV1, ZC3HC1, ZDHHC2, ZDHHC24, ZDHHC3, ZDHHC4, ZFAND6, ZFHX4, ZFYVE1, ZIM2, ZMAT5, ZMPSTE24, ZMYND8, ZNF107, ZNF160, ZNF189, ZNF219, ZNF225, ZNF226, ZNF234, ZNF268, ZNF280A, ZNF287, ZNF396, ZNF415, ZNF429, ZNF43, ZNF431, ZNF432, ZNF436, ZNF45, ZNF451, ZNF462, ZNF468, ZNF491, ZNF503, ZNF608, ZNF616, ZNF626, ZNF629, ZNF641, ZNF680, ZNF684, ZNF69, ZNF691, ZNF737, ZNF76, ZNF765, ZNF772, ZNF79, ZNF805, ZNF836, ZNF875, ZNG1A, ZNHIT2, ZRANB3, ZSWIM1, ZSWIM3, ZSWIM5, ZSWIM7
Column: 41467_2020_20087_MOESM11_ESM.xlsx-Supplementary_Data_8B-FinucaneSEG_Adrenal_Gland
Caption: S-LDSC. We determined that the non-coding annotations retained the bulk of the overall signals (**8**)  Supplementary Dataset 8

Genes (996): ABCC12, ABHD1, ACP4, ACR, ACRBP, ACRV1, ACSBG2, ACSM4, ACTL7A, ACTL7B, ACTL8, ACTL9, ACTRT2, ACTRT3, ADAD1, ADAD2, ADAM18, ADAM2, ADAM20, ADAM21, ADAM29, ADAM30, ADAM32, ADAM7, ADCY10, ADIG, AGBL2, AGBL3, AGBL5, AK8, AKAP3, AKNAD1, AKR1E2, ALKBH7, ANHX, ANKEF1, ANKMY1, ANKRD30BL, ANKRD31, ANKRD60, ANKRD61, ANKRD62, ANKRD7, APOBEC4, ARHGAP28, ARL9, ARMC12, ARMC3, ARMH2, ARRDC5, ART5, ASB17, ASZ1, ATP1A4, ATP6V1E2, ATP8B3, AUNIP, AURKC, AXDND1, BANF2, BOD1L2, BOLL, BPIFA3, BRAP, BRDT, BTBD18, BTG4, C10orf120, C10orf53, C10orf62, C10orf67, C11orf42, C11orf65, C11orf91, C12orf42, C12orf60, C12orf71, C16orf78, C16orf82, C16orf90, C16orf95, C16orf96, C18orf63, C19orf67, C19orf84, C1orf141, C1orf146, C1orf167, C1orf185, C1orf56, C1orf94, C20orf141, C20orf144, C20orf173, C22orf23, C22orf31, C2orf42, C2orf78, C3orf22, C4orf17, C4orf51, C5orf47, C5orf52, C5orf58, C7orf33, C8orf74, C9orf153, C9orf43, C9orf50, C9orf57, CABS1, CABYR, CAGE1, CALR3, CAPN11, CAPZA3, CATSPER1, CATSPER3, CATSPER4, CATSPERD, CATSPERE, CATSPERG, CATSPERH, CATSPERT, CATSPERZ, CBX2, CBY2, CBY3, CCDC110, CCDC116, CCDC136, CCDC15, CCDC150, CCDC157, CCDC158, CCDC166, CCDC169, CCDC172, CCDC179, CCDC182, CCDC185, CCDC188, CCDC192, CCDC27, CCDC33, CCDC38, CCDC42, CCDC54, CCDC62, CCDC63, CCDC7, CCDC70, CCDC73, CCDC74B, CCDC83, CCDC87, CCDC89, CCER1, CCHCR1, CCIN, CCNA1, CCT6B, CCT8L2, CD200R1L, CDC25C, CDKL3, CDKL4, CDKN3, CDRT15, CDRT15L2, CENPS, CENPU, CEP295NL, CETN1, CETN3, CFAP107, CFAP141, CFAP184, CFAP206, CFAP20DC, CFAP210, CFAP221, CFAP276, CFAP299, CFAP300, CFAP53, CFAP57, CFAP58, CFAP77, CFAP92, CFAP97D1, CFAP99, CHCT1, CHRNB4, CIB3, CIB4, CIMAP1A, CIMAP1C, CIMAP1D, CIMIP2A, CIMIP2C, CIMIP4, CIMIP6, CIMIP7, CLDND2, CLEC12B, CLPB, CMTM1, CMTM2, CNBD1, CNBD2, CNTD1, COIL, COX6B2, COX7B2, COX8C, CPA5, CRACD, CRISP1, CRISP2, CRYGC, CSNK1A1L, CST8, CST9L, CSTL1, CTAGE1, CTAGE6, CTAGE9, CTCFL, CYLC2, DAW1, DAZL, DBF4, DBX1, DCAF1, DCAF4L1, DCAF4L2, DCC, DCDC2C, DCST1, DCUN1D1, DDI1, DDX20, DDX4, DDX43, DEFB119, DEFB121, DEFB123, DEFB125, DEUP1, DKKL1, DMC1, DMRT1, DMRTB1, DMRTC2, DNAAF3, DNAAF8, DNAH14, DNAH8, DNAI2, DNAI7, DNAJB7, DNAJB8, DNAJC4, DNAJC5B, DNAJC5G, DPCD, DPEP3, DPPA2, DPPA4, DPPA5, DRC1, DRC10, DRC2, DRC5, DRC7, DRG1, DRICH1, DUSP15, DUSP18, DYDC1, DYNLRB2, DYNLT2, DYRK3, DYRK4, EBLN1, EFCAB10, EFCAB3, EFCAB5, EFCAB6, EFCAB8, EFCAB9, EID3, ELOA2, ELP5, EPHA6, EPPIN, EQTN, ERICH2, ERICH6, ERICH6B, ERVW-1, ETV2, EXD1, EXOSC4, FABP12, FAM170A, FAM170B, FAM186A, FAM186B, FAM187B, FAM194C, FAM209A, FAM209B, FAM217A, FAM221B, FAM228A, FAM229A, FAM229B, FAM24A, FAM53A, FAM81B, FANCD2OS, FANK1, FBXL13, FBXO15, FBXO24, FBXO25, FBXO39, FBXO43, FBXO47, FBXW10, FHAD1, FIMP1, FKBP6, FLACC1, FNDC11, FNDC8, FOXN4, FOXR1, FREY1, FRG2C, FSCB, FSCN3, FSIP1, FTMT, GAB4, GALNTL5, GAPDHS, GARIN1A, GARIN1B, GARIN2, GARIN3, GARIN4, GARIN5A, GARIN5B, GARIN6, GBX1, GDF9, GDPD4, GGA1, GGN, GJA10, GJA8, GK2, GKAP1, GLB1L, GLIPR1L1, GLIPR1L2, GNAT1, GNAT2, GOLGA6A, GOLGA6B, GOLGA6C, GOLGA6D, GOLGA6L2, GOLGA8F, GOLGA8G, GOLGA8J, GOLGA8S, GOLGA8T, GOT1L1, GPR135, GPR137, GPR156, GPX5, GPX6, GRK4, GSC2, GSG1, GTF2A2, GTSF1, GTSF1L, GUCY2D, H1-7, H1-8, H2AC1, H2BC1, H3-4, H3-5, HARBI1, HBZ, HDGFL1, HEATR4, HEMGN, HENMT1, HIGD2B, HMGB4, HORMAD1, HORMAD2, HROB, HSF2BP, HSF5, HSPA1L, IFT122, IGLL1, IHO1, IL13, IL5, INCA1, INSL6, IQCF1, IQCF2, IQCF3, IQCF5, IQCF6, IQCH, IQCM, IQCN, IQUB, IRGC, ISG20L2, ITPRIPL1, IZUMO1, IZUMO2, IZUMO3, IZUMO4, JHY, KASH5, KCNK13, KCNU1, KCNV2, KCTD19, KDM4D, KDM5B, KEL, KIF24, KIF27, KIF2B, KIF2C, KIF4B, KIF9, KLF17, KLHL10, KRABD1, LACTBL1, LCA5L, LDHAL6A, LDHAL6B, LDHC, LEKR1, LELP1, LEMD1, LIAT1, LIN28A, LIN28B, LIPJ, LIPT2, LKAAEAR1, LMNTD1, LOXHD1, LRGUK, LRIT1, LRRC18, LRRC27, LRRC36, LRRC46, LRRC51, LRRC52, LRRC71, LRRC72, LRRC73, LRRC74A, LRRC9, LRRD1, LRRIQ3, LRRIQ4, LRTM3, LRWD1, LYAR, LYLDT1, LYZL1, LYZL2, LYZL4, MAEL, MAJIN, MARCHF10, MARCHF11, MBD3L1, MCMDC2, MED26, MEI1, MEIG1, MEIOB, MEIOC, MEIOSIN, MEX3B, MEX3C, MEX3D, MFSD6L, MGAT4D, MLF1, MMEL1, MMP20, MNS1, MORC1, MORN3, MORN5, MOS, MOV10L1, MRGBP, MRGPRG, MROH2B, MROH8, MROH9, MS4A13, MS4A14, MS4A5, MS4A6E, MYCBPAP, MYO1H, NAA11, NANOGNB, NANOS2, NBPF4, NBPF6, NEK2, NEK5, NKAPL, NLRP11, NLRP4, NLRP7, NOXRED1, NPAP1, NPIPB6, NPIPB8, NR6A1, NSUN4, NT5C1B, NT5DC4, NUP155, NUP210L, NUPR2, NUTM1, NUTM2F, OAZ3, ODAD2, ODF1, ODF2, ODF4, OOEP, OOSP2, OPN5, OR10D3, OR10J1, OR11A1, OR13G1, OR14A2, OR14J1, OR1C1, OR2C3, OR2H1, OR2J3, OR2W1, OR3A2, OR4M1, OR52D1, OR56A1, OR5V1, OR6B1, OR6F1, OR7E24, OR8D1, OR8G5, OSCP1, OTOA, OVOL3, OXCT2, P2RX3, PABPC3, PAOX, PAPOLB, PAQR9, PCP2, PCSK4, PCYT2, PDCL2, PDHA2, PDZD9, PFN3, PFN4, PGK2, PHF7, PHKG2, PIH1D2, PIWIL1, PIWIL2, PIWIL3, PJVK, PKD2L2, PKDREJ, PKMYT1, PLAAT1, PLAC8L1, PLCZ1, PLSCR2, PMFBP1, POM121L12, POM121L2, POTEB, POTEB2, POTEC, POTED, POTEE, POTEF, POTEI, POTEJ, POU5F2, PP2D1, PPM1G, PPM1J, PPP1R36, PPP1R42, PPP3R2, PRAME, PRAMEF1, PRAMEF2, PRDM14, PRDM7, PRDM9, PRKACG, PRM1, PRM2, PRM3, PRND, PROCA1, PRPS1L1, PRR19, PRR22, PRR23A, PRR23B, PRR23C, PRR23E, PRR30, PRSS37, PRSS38, PRSS54, PRSS55, PRSS58, PSMA8, PSMB11, PSORS1C1, PXT1, RAD21L1, RAD51AP2, RAD9B, RBM44, RBM46, RBMXL2, REC114, REDIC1, REEP6, REXO5, RFPL3, RFPL4B, RGPD1, RGPD3, RGPD4, RGS22, RGSL1, RIBC2, RIMBP3C, RNASE11, RNF113B, RNF133, RNF138, RNF148, RNF151, RNF17, RNF19B, RNF212B, RNF32, RNFT1, ROPN1, ROPN1B, ROPN1L, RPGRIP1, RPL10L, RPL39L, RSPH10B, RSPH10B2, RSPH14, RSPH6A, RSPH9, RUVBL2, SAC3D1, SAMD15, SAXO1, SAXO4, SAXO5, SAYSD1, SCAND3, SCP2D1, SEL1L2, SELENOV, SENP1, SEPTIN12, SEPTIN14, SETD9, SFMBT1, SHARPIN, SHCBP1L, SHOC1, SIGLECL1, SIRPD, SLC22A14, SLC22A16, SLC25A2, SLC25A31, SLC25A52, SLC26A8, SLC2A14, SLC35G3, SLC35G5, SLC35G6, SLC36A3, SLC6A16, SLC9B1, SLC9C1, SLC9C2, SLCO6A1, SLFNL1, SMC1B, SMCP, SMIM2, SMIM21, SMIM23, SMKR1, SMPD2, SOFU1, SOHLH2, SOX30, SPA17, SPACA1, SPACA3, SPACA4, SPACA7, SPACA9, SPACDR, SPAG4, SPAG6, SPAM1, SPATA12, SPATA16, SPATA17, SPATA18, SPATA19, SPATA21, SPATA22, SPATA24, SPATA25, SPATA3, SPATA31A1, SPATA31A6, SPATA31D1, SPATA31E1, SPATA31F1, SPATA31G1, SPATA31H1, SPATA32, SPATA33, SPATA4, SPATA45, SPATA46, SPATA6, SPATA9, SPATC1, SPATS1, SPDYE1, SPDYE4, SPEM1, SPEM2, SPESP1, SPINK2, SPMAP2, SPMAP2L, SPMIP10, SPMIP11, SPMIP2, SPMIP3, SPMIP4, SPMIP5, SPMIP7, SPMIP8, SPMIP9, SPO11, SPPL2C, SPZ1, SRRM5, SSMEM1, STAG3, STARD6, STK31, STKLD1, STPG3, STPG4, SULT6B1, SUN3, SUN5, SURF2, SUV39H2, SWI5, SWT1, SYCE1, SYCE1L, SYCE2, SYCE3, SYCP1, SYCP2, SYCP3, SYNGR4, TAS1R1, TBATA, TBC1D21, TBC1D28, TBL2, TCP10L, TCP11, TDRD1, TDRD10, TDRD12, TDRD15, TDRD5, TDRD9, TEKT2, TEKT3, TEKT4, TEKT5, TEKTL1, TERB1, TERB2, TESMIN, TEX101, TEX12, TEX14, TEX19, TEX22, TEX26, TEX29, TEX30, TEX35, TEX36, TEX38, TEX44, TEX46, TEX47, TEX48, TEX51, TEX53, TEX55, TIGD4, TIMD4, TKTL2, TMCO2, TMCO5A, TMEM202, TMEM210, TMEM217, TMEM225, TMEM225B, TMEM239, TMEM270, TMEM89, TMEM95, TMPRSS12, TMPRSS7, TNP1, TNP2, TOMM20L, TOPAZ1, TP53TG3, TP53TG3B, TP53TG3C, TP53TG3D, TPD52L3, TPPP2, TPRX1, TPTE2, TRIM36, TRIM42, TRIM49C, TRIM60, TRIM71, TRIML1, TRIML2, TSACC, TSBP1, TSGA10, TSGA13, TSKS, TSPAN16, TSPYL6, TSSK1B, TSSK4, TSSK6, TTC16, TTC21A, TTC23L, TTC29, TTLL10, TTLL2, TTLL5, TTLL6, TTLL8, TUBA3C, TUBA3D, TUBG1, TULP2, TXNDC2, TXNDC8, UBE2U, UBL4B, UBQLN3, UBQLNL, USP29, USP50, UTF1, VCF1, VN1R2, VN1R4, VRK3, VRTN, VWA3B, WBP2NL, WDR53, WDR62, WDR64, WDR87, WDR88, WDR93, WFDC11, WFDC6, XKR3, XRRA1, YBEY, YBX2, YPEL1, ZAR1L, ZBTB20, ZC2HC1B, ZC2HC1C, ZC3H11D, ZCWPW1, ZFAND4, ZFP42, ZIM3, ZMYND10, ZMYND12, ZMYND15, ZNF165, ZNF200, ZNF433, ZNF473, ZNF479, ZNF487, ZNF541, ZNF560, ZNF628, ZNF646, ZNF679, ZNF683, ZNF705A, ZNF705G, ZNF716, ZNF728, ZNF729, ZNF730, ZNF829, ZNF99, ZNHIT2, ZNRF4, ZPBP, ZPBP2, ZSCAN5A, ZSCAN5B, ZSWIM2
Column: 41467_2020_20087_MOESM11_ESM.xlsx-Supplementary_Data_8B-FinucaneSEG_Testis
Caption: S-LDSC. We determined that the non-coding annotations retained the bulk of the overall signals (**8**)  Supplementary Dataset 8

Paper: PMC7721881 (part 45 of 81)
